Gene lists read by software from the paper's tables and supplementary files (Rummagene). Names were converted to human gene symbols, whatever the organism studied; row order is not kept.

Genes (113): AOC3, HTR4, GAD2, OPRK1, ADRA1B, HRH1, GABRA3, GABRA4, GRIN3B, DRD3, ADRA1A, SLC22A5, SLC6A2, DRD1, GABRQ, MAOB, UGT1A4, GSTP1, ALB, CYP2E1, GABRB2, GABRG1, OPRM1, SLC22A4, NTRK2, DRD2, CHRM4, NTRK1, PTGS1, SLC22A3, GPT, MAOA, HTR3A, FMO3, HTR5A, ADRA2A, GABRA1, HTR1A, KCND3, GABRA6, GRIN3A, CYP1A1, CHRM2, HTR2B, GABRP, HRH2, HTR1B, CHRM1, KCNH7, GABRA5, GABRG3, SLC22A1, UGT2B10, SMPD1, KCNQ3, KCNQ2, ADRB1, AKR1B1, NET1, PGRMC1, SLC6A4, ABCB11, KCNH1, ABCB1, KCNH2, GABRB3, GABRD, HRH3, GRIN2D, GRIN2C, ABCG2, HTR7, HRH4, HTR6, CHRNA2, SLC22A2, CHRM3, KCNH6, ABAT, BDNF, DRD4, SLC6A3, ADRA2B, GABRB1, KCNA1, ADRA1D, CKS1B, GABRE, GABRG2, OPRD1, SIGMAR1, GPT2, HTR2A, HTR1F, GRIN2A, ADRA2C, HTR2C, EEF2, ORM1, DRD5, CYP1A2, CHRM5, HTR3B, CHRNA3, KCND2, ADRB3, CHRNB4, SLCO2B1, ADRB2, HTR1D, GABRA2, GRIN2B, GRIN1
Column: mmc5.xlsx-Drug_targets-Unnamed_2
Caption: Supplementary Table S5Primary and secondary target genes of FDA-approved anti-depression and anti-anxiety drugs

Genes (386): MAGI3, MPP2, CAPN1, SQSTM1, CAMK2D, RPL18, FANCC, EEF2KMT, FRS2, PTPN4, BSN, DAO, PPP3CA, PTPN5, CHRNA5, CDC27, GAD1, KCNJ3, PICK1, SYP, CAMK2A, PABPC1, RPS5, KCNMA1, KCNIP2, HAP1, TTR, KCNIP1, MDM2, RPL10A, KRT14, LIN7B, POR, TAC1, GPM6B, AKT1, PTK2B, SHANK1, RPL11, CDK5R1, CCNA1, STXBP1, USP20, RPL7A, DAPK1, KLHL12, PPP2R1A, GINS2, CCNA2, PSMD9, ASS1, JUND, NOP56, TANC1, RPL6, SLC18A2, PRKN, RPL31, MAP2K2, PSMB10, RPS24, TF, ADORA2A, CDK1, MYO6, PLD2, STIP1, PIK3R1, GNB5, LRP2, CUBN, NSDHL, PRKCG, EPN1, RPL14, WLS, NETO1, GRB2, SPTBN1, MAP2, GJA1, DDX5, KIF5C, NOS3, TRAK2, CUL1, SGPL1, RAB7A, DLG4, UPF1, CAV1, MAPK8, GNAI2, LRP1, PLCG1, F2, CDKN1B, RPS2, FZR1, GNB2, NCS1, NGFR, FOXA1, KIF17, KCNJ6, TFRC, SLC1A5, GRM2, NFAT5, NTF4, ATM, SNAP25, AMBP, PPP1R9B, GSK3B, HSPA8, DNAJC14, AGXT, KCNA2, SPCS2, GART, EEF1A1, RPS15A, KCNAB1, GRM1, DLG1, PGAP3, MAPK8IP1, ERBB2, RPS6KA1, SHC3, SQLE, DPP10, SH2B2, ASL, USP33, BRAF, RIT2, COMT, MLST8, PSMA3, GRIK2, HSPA4, KIDINS220, CAV3, SORT1, CFTR, CYB5A, PSEN1, KCNJ9, TRAF6, MAT2A, USP8, KCNA3, PLG, LRFN2, AHR, ACTA1, CD4, CKS2, DDIT3, DLGAP4, HSP90AA1, CAMK2G, PRKACB, NSF, CACNA1C, CYP51A1, ESR1, CALY, NR3C1, SLC1A2, IRS2, CST3, ALDH5A1, CTSD, GNB1, CYLD, CAMK2B, FGFR1, MPDZ, PPP1CC, NCAM1, ARHGAP32, PDZK1, PRKAR1B, SH3BP5, FNTA, KCNC1, APOE, CSNK2A1, RPL5, CCNB1, MRPS5, EPS8, RANBP9, CNTNAP1, EIF4H, GNB4, DNM1, HNRNPD, SORD, PTPN11, GNAS, NGF, UCHL1, GNA11, NR0B2, GABARAP, HNF1A, AP3D1, ARFGEF2, EIF4A1, SSTR5, GABBR2, PALM, RGS19, RPL10L, APOA2, FLOT1, GSN, GAP43, VCP, NEDD4, AP2M1, UBQLN1, SC5D, AKAP9, CCND1, GNAI1, RAD51, FRS3, RBP4, RPA2, FCGRT, SH3KBP1, CACNG2, MLH1, CRK, IRS1, RPS23, PRKACA, MAGI2, SHANK2, SHC2, ASAH1, ULK1, RPL23, GPHN, IL6, GIPC1, SNCA, SYT1, EPHB4, FA2H, RHOA, AKAP5, SKP1, TIAM1, KCNE4, C1QBP, CDC20, MAP1LC3A, AHSG, SLC9A3, PRKCB, DLG2, LRRC7, MATK, PRDX6, KIF5B, GNAO1, NPHS1, COPS5, AGTR1, HSPA5, RPL4, IL1B, OXTR, USP48, GRK6, RPS16, RTP4, HRAS, KALRN, INSIG1, PGGT1B, FBXO2, INA, GNA15, ELOVL5, GFAP, HP, GRK5, HOMER1, SH2B3, JUN, F7, APOC2, ARRB2, RPS6KA3, AP2A1, MAPK1, SRC, CHRNA4, ATG4B, ITPKA, PTGER1, MYC, KCNAB2, SH2B1, EPHB2, APP, MAGI1, FGA, HAX1, CALM1, RAC1, RGS4, SLC22A6, CDK5, PON1, TAMALIN, CDKN1A, GPM6A, HSP90AB1, MAPK3, CHRNB2, AKT2, KCNB1, GPRASP1, APOA1, ITPR3, SHC1, ACTN2, ARC, LIN7C, UBB, ARRB1, ENO1, ALDH2, NALCN, GNAQ, SKP2, PRKAR2A, NOS1, NR1H4, RPL7, RPL21, PAWR, FYN, GRIA1, DLGAP1, CPE, GRK2, CCT2, KCNQ1, DLG3, ERBB4, YWHAE, STX1A, ISYNA1, STUB1, EEA1, EEF2K, PSMC2, HPX, SYNGAP1, HGS, RACK1, RAP1A, SPTAN1, HMGCS1, CDK2, DOK5, AP3M1, GRIA2, NEFL, EPS15, CFH, MYCN, AP2B1, RGS12, NTF3, CASK, CALR
Column: mmc5.xlsx-Drug_targets-Unnamed_3
Caption: Supplementary Table S5Primary and secondary target genes of FDA-approved anti-depression and anti-anxiety drugs

Genes (70): GABRR1, HTR7, ADRA2C, UGT1A9, HRH2, HTR1F, UGT2B7, KCNH2, GABRB2, DRD2, HTR2B, HRH1, ABCG2, UGT2B15, GABRG3, MAOA, GABRP, PTGS1, ADRB1, CYP1A2, GABRA1, GABRE, CYP2E1, HTR4, ADRA2A, HTR3B, HTR2C, GABRG1, GABRA3, DRD1, MAOB, GABRD, GABRQ, ADRA1B, GABRR2, ADRB3, GABRA4, ADRB2, SLC6A2, ADRA2B, DRD5, GABRA5, HRH4, SLC6A4, SLC6A3, PGRMC1, GABRB1, ADRA1D, ABCB1, CHRM3, HTR1D, GABRA2, GABRB3, SIGMAR1, ALB, CHRM5, GABRA6, ADRA1A, GABRG2, ORM1, CHRM2, HTR2A, HTR1A, HTR1B, CHRM4, TSPO, GABRR3, CHRM1, HTR3A, HTR6
Column: mmc5.xlsx-Drug_targets-Unnamed_7
Caption: Supplementary Table S5Primary and secondary target genes of FDA-approved anti-depression and anti-anxiety drugs

Genes (164): APOA1, TFRC, DDIT3, GJA1, PPP3CA, KCNJ3, GSN, PRKAR2A, GNB5, CFTR, PRKCG, PRKN, CST3, USP20, CYP51A1, SQSTM1, PTGER1, USP33, GNB2, AKAP5, UBB, COMT, PON1, NR3C1, HP, FOXA1, APOC2, MAP1LC3A, GRIN2A, HSP90AA1, CALY, CALM1, KCNJ9, TTR, NOS1, GRB2, RBP4, DLG1, SSTR5, APOA2, GPHN, FGFR1, MAGI3, F7, GABARAP, CAMK2A, TAMALIN, GNA15, SPCS2, GNAI2, GNB4, RGS4, ELOVL5, RIT2, PIK3R1, VDAC2, GRK5, KCNJ6, HAP1, RANBP9, MPDZ, CYB5A, SNCA, KCNA2, MYC, F2, PRKACA, RPS6KA3, SQLE, AGTR1, CFH, JUND, HSPA4, RAB7A, FA2H, FGA, GNB1, DLG4, KIF5B, IL6, FCGRT, ARRB2, GNAI1, CAV3, GART, CAV1, POR, ACBD7, SC5D, GNAQ, NEDD4, AP2B1, JUN, CD4, DRD4, NALCN, SH3KBP1, GRM2, GRK2, ERBB2, PGAP3, NCS1, GRK6, KCNMA1, STX1A, C1QBP, DNAJC14, ITPR3, AP3M1, COPS5, APP, GPM6B, KIF5C, ACTA1, GRIA1, TRAK2, EPS15, ARFGEF2, AMBP, LRP2, GRIA2, CUBN, CACNA1C, KRT14, ARRB1, GABBR2, ATG4B, GRIN1, AP2M1, AHSG, PICK1, SLC18A2, ATM, INSIG1, NSF, GNAS, IL1B, HSPA5, GNA11, NPHS1, NSDHL, SLC1A5, AP3D1, TF, MDM2, EPN1, SPTAN1, HPX, DBI, OXTR, DAO, APOE, HSPA8, PAWR, GFAP, PPP1R9B, UBQLN1, HNF1A, ALG10, HAX1, SH3BP5, ADORA2A, HMGCS1, FYN
Column: mmc5.xlsx-Drug_targets-Unnamed_8
Caption: Supplementary Table S5Primary and secondary target genes of FDA-approved anti-depression and anti-anxiety drugs

Paper: PMC8170419
